Source: Rummagene, which extracts columns of genes from supplementary tables. Genes are given as human symbols even where the study used another organism, and not in the table's order.

Genes (1155): SLC2A12 QSOX1 CTNND2 SBSPON TMEM74 CACNG4 LTBP2 GOLGA7B HEY2 IRAG2 TMEM170B TAC3 CDH3 KLHL1 ISG15 PCDHB15 USH1G CHGB RPS6KA5 LZTFL1 PHYHIP DNASE2 POU3F1 PODXL CAMK4 FGD3 TMEFF2 NEFL SRRM3 MAST1 MSI1 LGALS3 SVOP UCP2 BMP5 PKD2L1 PCSK2 GRIN2C IL1B MT1F XKR4 SMIM45 AJUBA CPLX2 PARPBP ACTN3 RTN1 NPY4R FNDC9 UNC5D TMEM59L DIPK1B P2RX3 LRRTM2 KRT31 WDR97 KANK3 NRXN3 CDH12 STAT2 PSCA DRD5 IL4R CNTNAP5 AMER2 GUSB SCRT1 CRTC1 MMP3 PCDH10 CELF3 ADAMTS17 SLC4A8 MYEOV HCN1 CXCR4 SLCO1C1 GABRB3 OR51E2 GBP3 ANO5 ISM1 WNT2 SAMD13 PTCH1 GLRA3 SLC10A4 EML6 CRMP1 RAB37 ADAM11 DMTN GRID1 PRR36 KCND2 KIF5A CFAP74 CFAP65 MMP10 DHX58 CDH7 SEMA3G EDIL3 CLU EFNA3 NR0B2 EIF2AK2 EZR DDC BICDL1 NUP210 PCP4 TRPV2 PCDH20 PLEKHG6 BGN GLCE SLC38A8 COBL CPLX1 ZNF804B CACNA1D KCNK9 NAAA NALF2 C10orf105 ALPL MYADML2 ZNF540 MX1 TTBK1 IRX4 DGKB PYCARD TBC1D21 MVP OSBPL6 GABRG3 CHRD PDZD7 CLEC3B DNAH5 TRABD2B PNMA8A MYO7A RALYL MNX1 FBLN5 PLCXD2 DOC2B TMEM151A MGAT4C RTBDN STRBP AQP5 GPR61 TMEM145 SULT2B1 CCDC88C ZMAT1 FAM163B RTP4 CIMIP2A SPINT2 IFI6 SLITRK3 MRPL23 CATSPERG GLRA2 KCNH1 C1QTNF12 SCRT2 NCAN CDH5 CDH8 ERC2 CHD5 HCN4 NPR3 SCNN1B KRT19 HTR1B PCDH8 CLDN10 EPHA10 IFIT3 IGFBP6 CELF4 ULBP3 SH2D3C KCNJ3 ETNK2 SLC4A10 NETO1 TMEM108 MAMLD1 OGDHL WNK2 NRCAM DPYSL5 WFS1 CSMD2 KCTD16 ZNF296 FGFR4 SPOCK3 AGXT TMEM278 OAS1 RFESD MEOX2 MT3 TRIM25 INPP5J ZNF101 RIMKLA CRYM CD109 CAMSAP3 BTBD8 GRIA2 CCKBR XKR7 PROM2 SCML2 HAPLN1 LGI3 SNX10 CHST1 HRK SHROOM2 ARK2C DPEP1 MLKL SH3GL2 FRMPD3 CPXM2 SULT1C4 FN1 ZNF853 SYT5 ATP1A3 SLC16A14 FBLN1 IFI44 EFCC1 NTRK2 BEND5 KIAA1671 LENG8 HS3ST4 TIPE3 ATAD3C MCHR1 PSG5 CCDC3 LHX8 RPRM FREM2 PIPOX PPP2R2B SPSB4 TRDN RIMS1 PAK3 ACE CD300E GOLT1A SYNPO2L PAMR1 GGTA1 SCGN ZYX SHE SERPINE1 SPAG4 RASL11B SYT7 SCG3 HMOX1 NKAIN4 RGS8 SLC4A11 HR ST8SIA4 SECTM1 CX3CL1 NRXN1 AKR1B15 RUBCNL TMEM178B TNFRSF12A PDZD4 SAMD9L KRT16 ELAVL4 KRT17 OGN BIK LANCL3 SERPINF1 S100A13 STXBP6 ZNF385B LRRN1 APOL3 PLEKHF1 FABP5 JPH4 OAS3 SLC24A2 ISLR2 EPHA6 FRAS1 PARP10 PTPRE FAM13C CTNNA2 NSG2 SGPP2 FOXA2 IFIH1 PCDH17 WFIKKN2 FJX1 RAB6B USP2 BACE2 EFNA5 TSPAN7 KCNH7 HAPLN2 IFIT2 CEP152 MMP15 SLITRK1 LRRC7 CCDC92B CACNA1E FGF8 PPP1R16B APOC1 TRIM72 ATCAY ASTN1 NDST3 SYNGR3 APOL6 CELF5 CGREF1 CABP7 ADD2 PLK3 TP63 OLFML3 CNTN5 CNN1 SYN3 PCDH19 SOX7 FBXL22 CADPS ASB18 PHF21B HAP1 SHISA2 REP15 ELAVL3 YBX2 STXBP5L CERS4 ARRDC2 ANG KIF21B NT5E KCNS2 B2M SYN1 IER5L LHX6 P4HA3 LHFPL3 ADGRL3 IGFL4 DLX6 SAMD12 ZNF728 ECM1 LRRC39 SLIT1 L1TD1 SBK3 PECAM1 PIM1 CEMIP CCDC178 SLC1A2 ADRB1 TRIM29 LMO3 SPTB FGF12 LOC105370092 PCDHA4 DHRS3 CNTFR TENM2 HSPB7 NRXN2 PAK5 ZBTB8B ZNF727 CPZ LDB3 VANGL2 MASP1 GATA6 KCNH2 DHRS4 PLOD1 SLC2A5 TMEM139 THEMIS2 GPR19 NYAP2 RNH1 ADAMTSL2 INA SLC30A2 DKK3 CLDN7 FAM169A PACRG SNTG1 ANOS1 XPNPEP2 IQSEC3 CLEC11A UBA7 IL1A EFCAB12 SOHLH1 CPEB3 CD163 ISL1 CAND2 KCNC1 FILIP1 RYR1 ANK2 PTGIS PLPP2 TXLNB DPP6 RBFOX3 FITM1 TBX21 SYT16 OTOP2 CRIP1 CPQ CDHR1 MAPK8IP2 GBP1 LARGE2 ELOVL7 GABRA2 ADGRF3 SHANK3 CRTAC1 EPHA3 GLDN MAP3K15 CBLN2 SLC6A1 SP100 TFAP2B RNF213 RUNDC3A SYT4 NTS GRM5 ZNF385D ZNF804A DUSP15 KLHL40 NGFR VGF PLEKHH1 GRIN3A PCDHB8 LASP1NB PRIM1 IFITM3 ACTL6B CD68 TIMP1 TOX3 EBF2 ONECUT2 GSDMA ASS1 ANKRD31 L1CAM LRRC15 CLCN4 OTX1 NPPA COL26A1 CD151 TMEM132E TBX4 SEL1L3 PDLIM2 TLR1 MDGA2 PRKCG SRL PIH1D1 CROCC2 CLCN1 RADX ABCG4 ARPP21 EGFL6 TRIM54 PRLR SLC24A3 DLG2 HSPB3 FAM221B CXADR FAM131B GUCY1A2 CNTN4 MT1G CADM2 PEG3 PLPPR3 CHRNB2 CTXN1 FIGN CXXC4 KCNJ4 KCNH5 TMEM130 LFNG ERVK3-1 KIAA1755 PGA5 SEZ6 GABRD IFI35 RNF157 CD300C CSRNP3 AOX1 ASPDH PPFIA2 ECEL1 IGSF22 TH POU3F2 LRRC32 TNNT2 TMEM236 LINGO4 CACNA1G RIMS2 BRINP3 EBI3 MPP7 DTX3L AGT BCR CMPK2 TAGLN2 MELTF SRGN GRHL1 TMEM140 CLIC2 KLHL33 SLC15A3 GALNT16 ADM TNFRSF18 HOXB9 PTPN3 MX2 ANK3 MAP3K9 DUSP2 HRH3 CPM GRIA1 CA10 MXRA8 FSTL5 NEUROD6 ABCD2 BST2 ALDH5A1 ESPN BCHE RAPGEF5 LY6K RERG APLN ASCL2 PTN TAS1R1 VWA5B1 CYP46A1 UNC13A NMNAT2 CYB5R3 LIPJ PARP15 ENPP4 MRGPRE KCND3 TMEM132B NEXMIF CHST6 SMIM24 ELMO1 NCAM1 IFITM1 GBP5 LMTK3 DAAM2 ATP10A HOOK1 WNT9A BRINP2 F10 STAT1 ADAMTS8 MYO7B ELAVL2 CEBPA SCN2A SEMA3B RIMBP2 HSPA12A EPB41L1 GGT5 DLGAP3 BEST3 RUNDC3B ST6GALNAC5 SCN3B MMP2 SP110 XAF1 CRYBB3 MAP2 ZIC2 WSCD2 KCNN1 DEF6 DRP2 RPS6KL1 DMRT2 MMP1 CARMIL2 NOL4 BCAN KCNK6 ADGRV1 RAB3A MAFA MAGEL2 SAMD10 SPRY4 VSTM2B INSM2 PCDH7 FLNC IFIT1 PRKCZ PI15 PLEKHA4 TRIM21 KIF12 STC2 RSPO2 FXYD1 GJB2 WNT7A TMEM151B DAZL PNPT1 TRANK1 PARM1 COL13A1 FGF9 BEX2 TNNI1 BDKRB2 FBLL1 BARX1 SNED1 GBP4 LRRTM1 UNC13C TMEM229B NTSR1 GABRA1 FBLN7 CHRNA5 MUC19 FAAH FXYD5 NRTN PARD6B IGFN1 FUT9 KHDRBS2 NEBL OAS2 HRCT1 CNKSR2 SV2C LIX1 NPBWR1 PROK1 PLSCR1 SBK1 TRIL A2M CNTN1 SPON2 ARTN NTRK3 NUDT7 ZNF208 UBE2L6 APLP1 PCSK1N PPL LOC112694756 LGALS1 OASL SSC5D FAM180B ZNF835 ZCCHC12 UBALD2 DDN OLFM3 LAMP5 VIP GRIN2A IRGM PROM1 NECAB2 CD36 CDH23 CD48 PPP1R17 CYP4F3 KCNB2 SLC5A4 ADGRB3 SHANK2 SRRM4 CELSR3 BATF2 CTSZ HERC6 VAMP5 DUSP1 CALHM1 GJD3 CHRNA4 ST18 LRRC4B XIRP1 STMN4 AGAP2 TRIM22 PLIN4 SORBS2 FOSB CACNA1B SOX6 UBL4B ST8SIA1 ACAN KSR2 HK2 SCUBE1 VNN1 SPDYE18 VAV3 PCDH15 BACH2 DOC2A RHCE CCDC184 TRIM71 SGCZ ASPA LRATD2 ADAM8 MYO18B FGF10 MYH7B SLC38A3 IGFBPL1 THEM5 IGF1 DES MYD88 FGFRL1 GALR1 CSMD3 MAT1A AMER3 P2RY14 AKAP6 CD300A CFAP263 MEGF6 FIBIN SHFL CASKIN1 ILDR2 CNTN6 LUZP2 RRAGD SLITRK6 UGT8 CTSF SMOC1 CCDC80 RNASE4 DACH1 RAB3IP KIF5C HTR2B CNMD EPHA7 PCK1 ADAMTS9 MAP7D2 KAZALD1 ACSBG1 TRPC6 TMEM52 LRTM2 SAMD9 NAP1L3 NEU3 SLC9A2 PPP1R1A SAMHD1 CD300H LOC112268458 RYR2 S100A4 SOWAHD LRFN1 RAP1GAP CARMIL3 CFAP221 TRIM14 ALDH1L1 DDX60L EGFL7 PRKN PREX2 OPN4 CARD11 CHODL SLC32A1 ZIC1 PODNL1 LRRTM3 PTPRT SLCO5A1 PTPRO HES2 SLC6A5 HS6ST3 AMBN CD200 SRGAP3 ZSWIM5 DHRS2 SLC7A3 COMTD1 KCNQ2 LHX9 TLX3 KLHDC9 APOL2 LRRC4C CUX2 CNGA3 PCLO PTPRZ1 TNR PTGIR CCDC34 KCNIP2 HSPB2 CARD14 TNFRSF10A MCOLN3 CALY CXCL1 RASSF9 MYBPHL RSAD2 NOS3 ABAT S100A16 DIRAS2 RBFOX1 S100A11 ST8SIA3 PPM1E LONRF2 CACNG5 PBXIP1 TMCC3 IFI44L EPSTI1 C3 MBOAT4 PNPLA2 GAP43 JPH3 LRFN2 PARP9 MLXIPL PRODH EPHA8 CRABP1 CREG1 CD300LB IGFBP7 H3C12 PCDH1 SLAMF1 GRIA4 NRG3 MICAL2 C11orf96 RIMS4 WNT7B SLA GRM4 VSTM2L PNPLA5 ADH1C CHRNB4 PDGFA ALKAL2 CDK5R2 LMO1 CALB1 TLCD3B REEP4 PALD1 RAPGEFL1 SRMS PIP4K2B TMEM154 ODAD3 CNTN2 MYBPC1 LIF CBLN1 PDE1B LRRC55 ATP2B2 STEAP3 NEURL1 OTOF MFGE8 NRSN1 GRIK5 IL6 FZD7 SH3BGRL3 APCDD1L ERBB4 NELL2 HAPLN3 DMKN EFEMP2 ATRNL1 SOD3 CCER2 ANK1 CAMKV EVX2 SPOCD1 PLCG2 CACNA1I ESRRB PEX5L ARMC3 CNGB1 ARHGAP15 CDH10 CPE TBR1 EPHA5 GABRB2 ENPP3 FABP7 NKAIN2 FAM153A DSC2 STRIT1 DCLK1 RASGRP1 SCN7A CCSER1 FMNL1 SLC6A12 ADCY5 ADAM22 IGSF8 ZMAT4 DCX PDGFRL LEKR1 CYP17A1 TENT5C RARB ZSCAN31 CLIC3 SLC7A14 SERTM2 RTN4RL2 RAB11FIP4 TNFRSF13B HEPH DDX60 ETV7 SMCO4 KLK1 SPR SLITRK5 GRP DEPP1 PITPNM2 BOC ASXL3 HTR2A FBXW10B CIMIP5 CCDC141 ATP13A4 TLL1 PTCHD4 RARRES2 AEBP1 TK1 SP140 UNC80 KCNQ1 USP18 DSG2 NPPC FTCD HDAC5 GPR26 SAMD11 MYO5C PARP14 GSX2 CCL2 KCNN2 FBXO39 IL7R HERC5 PDE4C CFAP107 FGF13 JAKMIP2 ACSF2 RAB3C NOVA2 OR1J2 CRYAB DUSP26 DNAI1 SPOCK1 HES7 KCNT1 CHRNA3 NPTX2 GPRIN3 PAPPA2 ST6GAL2 MYCN RAB39B CORO2A HS3ST5 NLGN3 FIBCD1 JPH2 PDE3A SOX1 PLAAT4 CHL1 REN CLVS2 TSPAN12 HCRTR2 SSTR5 GRM8 APOL1 REEP1 ARHGAP30 APOBEC3G TSPEAR HELZ2 PSD DSC1 HHIP CLSTN2 SPN LRRC14B S100A6 RIGI ATP1B2 SPATA4 LOC105371253 NUDT18 ENAM NUTM2E SDR42E1 RNF128 DRAXIN DISP3 CCR4 IL11 CIROZ GPR37 CHAD SPIN2A SERPING1 ST6GAL1 TRH CAMK2N2 ROBO2 NEUROD1
Column: mmc3.xlsx-AMp_day7_day3-The_list_of_differentially_expressed_genes_DEGs_identified_in_AMp_group_between_day_7_and_day_3
Caption: 14, with 2,773 genes up-regulated and 1,648 genes down-regulated at day 14 (Figures 4A–4C; **Table S2**)  Table S2: The list of differentially expressed genes, related to Figure 4

Genes (876): PGA5 TPD52 SEMA3G SERPINI1 COL23A1 AGAP2 ATOH8 CDC42BPG DHX58 OLFM3 RASGRF1 MAP7D2 GPR19 LEF1 NDNF DTX4 PLEKHG1 GDF15 SHISAL1 RNASE4 CFTR MYOCD IGSF21 SPOCK3 PTGFR TRIM71 FAXC RTN1 GABRA1 IL32 MFAP5 KLF16 UTF1 IFIH1 ADAM22 SCN7A TRABD2A EMP1 FGF17 TLR1 RHBG HRK SPON1 UNC5D NCCRP1 CPLX1 KCNK12 RARRES2 NEBL FMOD RHBDF2 PAK5 HSD17B2 MGAT3 ENPP4 GABRA3 COLEC12 LRRC55 ZNF208 NTNG1 FBXL6 IGFL2 HSPA12B GRIN1 PLPPR5 GLB1L2 GAD1 MMP1 IGFN1 PIANP AOC2 NSG1 PRKN SYP VAV3 CYTL1 ELAPOR2 FAM184A EGFL6 F2R CRIP1 PALM COL1A2 GBP4 PEG3 VWA2 PLD5 GREB1 BMP5 MYCL AMBP SLC8A3 NCAM2 IGF1 TPO MMP27 FCRLA SPTBN2 SLC16A9 CNKSR2 LSP1 ARFGEF3 CARD10 SYN3 CLSTN3 CST4 ANKRD34B SEPTIN4 PARP12 STK26 SDK1 MCF2L RAB11FIP4 POU4F1 DMTN NGB SDSL DUSP2 APOC1 SLC45A1 ASPHD1 OTX2 USP18 TENM1 PNMA2 CREB5 PCDHA10 ASPA RBFOX3 HMCN1 AMER3 OR2B2 CIMIP7 CHRND SULT4A1 CCDC141 FGF9 EPHA3 IGSF3 CFAP221 SAMD11 FERMT1 MUC19 PCDHA9 SYT4 MSH4 SNTG1 ACTL6B NSUN7 CNTNAP2 PRR22 AQP5 CACNA1G SPIB GNG13 CRLF1 IRF9 CYBRD1 SLC35F1 KRT5 CST1 ELN FAAH2 N4BP2L1 SLC9A2 ADAMTS10 RIPK3 MAPK8IP2 DLG2 TNC FGF12 SYT3 GRB7 LPAR4 ERBB3 PCDHA1 ZIC1 ANO9 CYB5A KIF21B LIN28B TCHH SLITRK3 SLITRK5 PTX4 PKIB GABRR1 HMX3 RAB3C XAF1 CKM CYP4F12 ST8SIA1 ATP2B2 CD200 SPARCL1 GAB3 PTPRH NR1D1 MYO1D VSTM2A CACNA1B XKRX ICA1 LYPD1 ADGRE2 UTS2R KLF15 COL21A1 LRRC7 ECM2 HAPLN1 ANKRD45 ENPEP CDS1 PTPRO DCHS2 GGTA1 FRZB MEOX2 IKBKE PPP1R17 CNTN5 EFNB3 FAM163B LRRC4C COL5A1 CCN5 SLC16A6 SLC1A2 PCDHAC1 DCLK1 GLRA2 C1orf116 HOXB9 ARK2C WNK2 PCDHB3 TMEM196 ADGRB3 CYRIA EFHD1 RYR2 PRSS12 ST8SIA3 CNTN4 ADCY1 B3GAT1 BATF2 GPRIN3 RAPGEF4 CELF5 ACE GFI1 KCND2 GABRD DLK1 BST2 SHROOM2 IKZF3 NACAD MCAM LRRC43 ADM2 CD300A KCNB1 STAT1 HSPB1 DISP2 SHE FZD1 TSHZ2 LMNTD1 POSTN SRPX MT2A BCHE FOXB1 XK LBH NEXMIF CP NYAP2 FSTL3 NHERF1 RNF144A TTC9B RPRM PITPNC1 PKIA ULBP1 IQSEC3 MAGEL2 ARHGAP9 FRRS1L PCDH7 THRB CFAP100 KCNG1 GPC4 NPAS4 PTPN5 TNR CKMT1B GRIA2 STON1 GPR26 STC2 SLC7A14 GFRA2 TGFB2 KCNK9 PYY HERC6 NLGN4X SLC3A2 GABRG2 COXFA4L2 PBK RPP25L DBP CCSER1 SCG3 CHGB OLFML1 ELMO1 ADRA2B NKAIN1 ESAM APCDD1L ST6GAL2 EPSTI1 CPXM1 H2BC17 OR2B6 ZMAT4 XPNPEP2 PPP1R14C CBLN2 GATA2 NMNAT2 SESN2 ZDHHC15 CTNND2 KLHDC8A RELB LGR6 CSRNP3 SPSB2 MARK1 DCX PITPNM2 CADM2 WNT10B KCNC1 MYL3 SUSD4 SORCS1 GPR21 PCDH17 PDCD2L GPR27 EDIL3 DLX2 TNNT2 MCF2L2 RAB6B RRM2 CYP26B1 SHANK2 RET KCNH7 STMN2 FSTL1 PARP10 CYP7B1 MDGA2 DOK5 GPLD1 OAS1 ACHE SORBS2 GPR137C HS3ST4 TMEM171 IFI6 CACNG7 ST8SIA2 CADM3 GPR85 CSMD1 ADCY4 PPP1R1A NALF2 CILP MAL RRP9 EMILIN3 HGF NKAIN4 DNAJC22 PTPRN CXXC4 CNN1 LHFPL3 HES7 ST6GALNAC3 FEZ1 CADPS NRN1 GLRA3 GPR50 SYT13 CRISPLD1 CA10 EYS MPEG1 KCNQ2 RP1L1 ANKRD24 ACSBG1 MEDAG CPE CDH10 RSPO3 BPIFB4 CTSK BSND SLC6A15 SLC22A31 SNCA MNS1 PLA2G4A PDE10A IFI44L PCK2 SCGN CER1 XKR7 NRXN2 KREMEN2 PCDHB7 PDZK1 DUSP15 ZCCHC12 KCNA2 TGM2 OGN SCIN PPP2R2B STMN4 TRIB3 EDA KIF5C APOD ASNS CCDC27 MYL11 TUBB4A LIMS2 SH2D2A ATCAY MGAT4C FAM234B AKAP6 LNX1 TYRO3 TAFA2 ESRRG ERC2 MYBPH OAS2 RETREG1 SAMD12 PRRG3 P2RY2 GASK1A MX1 MGP PCK1 SVOP PLEKHH2 GABRA4 DPYSL5 UNC80 NRXN3 SHD OAZ3 AMER2 STOX2 SYNGR3 PPP2R2C DMRT2 FUT9 SYT7 LOC105371253 TMEM229B KCNJ6 NKAIN2 DLX3 IQGAP2 IFITM1 MSX2 RIMS2 CTNNA2 UNC5C TSPAN7 RGS7 SCRT1 TYRP1 MAP7 TMEM145 SULT1C2 CRMP1 DNAJB13 MT1F TLL2 RERG LMX1B KRT16 FGF10 JPH4 DPP10 TTC9 ST18 EPHA5 TRIM54 PTGFRN RAB9B NRXN1 ASPN BAMBI KIF5A SHC3 GNAO1 PCSK4 TMEM132E GPRC5C SPHK1 OAS3 PCSK1N ADD2 HSPB7 GLT8D2 KCNH5 KYNU ARHGDIG NTSR1 RASGEF1C EFCAB12 FIGNL2 KRT19 FTCD RTN4R MYBPC2 CSMD3 HEY2 CNTN1 VSTM2B ZNF728 DPT NSG2 SLITRK6 FNDC11 VGF VANGL2 BEX2 IGFBP5 CCDC68 ODC1 EMC9 SCN3B LRCOL1 TMEM178B SH2D3C C1QTNF4 SFRP2 AIRE RAP1GAP HERC5 RAB39B PCDHB11 NOVA2 GALNT17 CACNG8 PDE9A FSTL4 FSTL5 SOX8 SLC6A1 SLCO2B1 SYTL5 LSMEM2 FKBP5 FAM3B HS6ST2 PI15 STXBP5L UPK2 NMBR DDX25 SLC8A1 SGCZ MYH7B COL8A1 XKR4 RNF144B GAP43 FBXO27 NRSN1 CPNE5 JAKMIP1 NOG PIRT CLVS2 PTPRT SLC8A2 ANO5 CCDC184 SLC30A2 ZBTB8B ENTPD2 PKD1L2 F2RL2 PTPRZ1 UNC13A SOSTDC1 TRIM14 SCN3A ASS1 CCDC177 FBXO41 SOX11 ABLIM1 ATP1A3 MMP3 BEND7 SPDYE18 MT1G OASL PTH1R C3 BEX1 GPC3 FAM167B BACH2 COL6A5 NRG3 TLR3 IL16 ARHGAP45 LRRTM1 ZSCAN31 MC4R KCNA3 COL15A1 SH3TC1 COL3A1 FGF13 NAP1L3 CLCN4 FBXO32 ZNF662 GPM6A COL1A1 RALYL GRM4 ARHGEF16 PPFIA2 CCR10 PGM5 SPINT2 ELAVL4 STAC2 KCNN4 NOVA1 LRRC15 TAC3 CPEB3 CSPG5 SCRT2 F11R CAMK2N2 BHLHE23 SOWAHD CTH REN PHYHIP CSDC2 TBX2 WDR86 HS6ST3 KCNJ9 VIT PCDHA2 CD34 GABRB3 PRKCZ PAPPA2 CDH8 GALNT13 STON2 PHYHIPL TXNDC16 INPP5D TLCD3B TMEM59L SV2A IL31RA PDZD4 RIMBP2 OSGIN1 CELF4 PCSK9 CCDC13 GDAP1L1 GRIN2B CAMTA1 RBFOX1 P2RX5 PLPPR3 OTOGL STRIT1 LANCL3 AJUBA PHACTR3 CCND2 PRRT4 CDH12 PLXDC2 NTRK2 IFIT3 SPOCK2 FRMD1 KLHL1 SHC4 POMC HMGCLL1 SCN2A BTBD8 SMOC1 IGSF9B NCAN SLAMF1 IFI30 PLPP3 ADGRL3 PCDH15 PTPN3 IFIT1 CDH18 MPO NELL2 SMTNL2 IGFBP6 MERTK SYTL3 CXCL1 REEP1 JAKMIP2 PSCA ZFR2 RSAD2 SGSM1 TTBK1 CRTAC1 NELL1 PLCD4 TNNT3 PCDHAC2 PNPLA5 CXADR TG MACROH2A2 RIMS4 LGSN CGREF1 ENTPD8 IL11 CCDC3 PAK3 MX2 CHD5 TRIL ISG15 PCBP4 ADCY8 MIOX NGFR IZUMO4 ROBO2 CIROZ TRABD2B CNTN3 PTPRN2 CXCL13 ADAM23 GPR146 EFNA5 ATRNL1 PROK1 RGS8 VWA5B2 SDR42E1 TMT1B PTGIS CRB1 NXPH4 DPP6 ACRBP HEPH CHRNA4 RIPPLY2 SLC35F2 FAM110C ALDH1A3 ANK3 RASL10A HES2 ARPP21 RNH1 TSPAN13 SHANK3 CSGALNACT1 DRAXIN INHBE EFCAB8 PTGS2 PRR35 RRAD MAOA VIPR2 CDH7 TENM2 CNTNAP5 OR1F1 TTC24 COL6A6 JPH3 KSR2 ADPRH PLSCR4 PCDHA4 RIMKLA LINGO2 PCDHB6 CCDC74B LSM11 F2RL1 PLSCR2 ZNF442 SRSF12 TMEM61 ZNF598 MT1E NUP210 ASTN1 TNFAIP6 GABRA2 ERICH3 TMPRSS6 PDLIM4 LASP1NB IRF5 DNASE1L2 HCK SYT16 CYYR1 FUT1 CCR4 LRRTM3 IL1RN HOOK1 GPR132 KLC3 CNGB1
Column: mmc3.xlsx-AMp_day14_day7-The_list_of_differentially_expressed_genes_DEGs_identified_in_AMp_group_between_day_14_and_day_7
Caption: 14, with 2,773 genes up-regulated and 1,648 genes down-regulated at day 14 (Figures 4A–4C; **Table S2**)  Table S2: The list of differentially expressed genes, related to Figure 4

Genes (2396): C1orf115 TSPAN33 RASGRP2 BMPER EPHA8 APOL1 SRRM3 CEMIP PTH2R IL6 PURG HOXB9 ASB18 TMC8 TMEM59L IL21R SLITRK1 FRRS1L SERTM2 CHST8 IHO1 RIMS1 TMEM151A TMEM178A SLITRK3 DOK5 SRGAP3 RSPO3 PRKD2 LRRC3B NPR3 P2RY2 KCNH3 SPTBN4 LDB3 CAMSAP3 CIMIP7 FAM3C MAT1A NAPEPLD FRMPD3 FAM234B ABCA10 MFGE8 OR1J2 TREM2 LHFPL5 CNOT6L ST6GALNAC3 ASPN SBSPON TRPV1 SSH3 PLD5 TGM2 SLC10A3 SLC35F1 NETO1 TMCO4 PRKCG DRP2 RIPPLY2 APOC1 MYBPH SORCS1 EFHD1 CLIC3 GCNT3 GDF9 IER5L PLPPR5 EYS GPM6A VWA2 ARHGEF2 SYNE2 PPM1E NKD1 TMEM178B ARHGDIG THSD7B AJUBA COXFA4L3 KLHL21 CROCC2 LINGO4 TMCC3 CDC7 GPR61 FILIP1 ST6GAL1 DMKN BLVRB TRIM16 SELENOM SLC25A31 TMT1B KIF21B SHMT2 CPM CAMK2A PRKG1 MTUS1 MTUS2 DRD2 CCDC13 CRYAB OPN4 USP18 PCDHAC2 CTTNBP2 ICAM4 HEPACAM2 PCDH1 ENTPD2 SPTLC3 PLSCR4 BHMT2 UBL4B CHL1 CCSER1 EGR1 ST8SIA4 MYL11 GLRA3 CCDC141 GAL3ST4 VAMP5 SPON2 FGFR2 IQGAP2 PARP10 S100A16 TMEM190 TAGLN3 KRT17 GRHL1 PAK5 CD300A AKAIN1 PLPPR3 WNK2 SELENBP1 TNFRSF13B SLITRK4 TPBGL FGD4 B4GALT6 RGS22 P2RX2 REEP4 ADH1B RYR2 LHX8 CSDC2 FRG1 TUFT1 RAPGEFL1 RTN1 TMEM140 SUSD4 MVP COBL ELOVL6 SYT3 GOLGA7B P2RX5 MMD ERICH3 RAC2 KCNN4 PCDHA10 RIMBP2 TMEM63A ZDHHC22 GBP3 RERG TMEM229B ST8SIA1 PRDM12 AGAP2 LZTS2 ZCCHC12 LGALSL CDH23 SLITRK5 EFNA5 XKR6 PCSK1N STK10 IGFBP5 PAPPA2 HS6ST2 CPXM1 FAM107A MATCAP2 GPR146 KCNC4 ADAM23 GPR82 FGF16 RAB11FIP4 B2M PLCB2 SPR FOXA2 PDIK1L CST1 RP1L1 PNMA8B PKD1L2 NEXMIF MDGA2 MGAT3 GRP GCA TMEM132B TRIM67 FAXC PTPN5 LRMDA SCML2 LGI4 KLHL4 PRKCB DUSP1 GABRA4 OR51G2 VAV3 PCDHB12 PRR35 GNAO1 TAGLN2 F2R PCDHA4 OAZ3 DPEP1 HS6ST3 DPT TRIB1 GDAP1L1 LGSN BICDL2 ZNF711 XKR4 KCNA4 SLC30A3 CSGALNACT1 FGF18 IKBKE SCG3 NEU3 C7orf57 IZUMO1R GFRA2 NRXN3 ASIC1 ACSS2 TAC3 TSPEAR ZNF793 PCDHB3 GBP4 CCDC177 STMN2 PI15 RAB26 INA CALB1 PCDHB14 PDE3B ISL1 CPZ PIP5KL1 TMEM266 CYB5R1 TRIL EGFL7 HTRA3 FMOD SLC2A4 C1QTNF12 ADAMTS9 PDGFRL TCIRG1 NTNG1 CELF3 EPB41L1 TMEM182 SEMA5B EDNRB LRRTM2 RAMP2 HK2 BATF2 OSGIN1 MT1E GJD3 VWC2L FSTL1 CLDN10 IRF7 ZDHHC12 SESTD1 ALKAL2 CEP15 NREP CTSZ SLC6A17 CACNA1C SOX1 ZNF25 ST18 DSC1 TLR5 CAND2 CSRNP3 LZTFL1 CLTCL1 TMEM74 CDH7 RRAGD AKAP6 CYP17A1 MMRN1 LCNL1 ZNF883 FLNA RNFT2 GGTA1 HECW1 ENPP3 PAQR3 WNK3 SEZ6 SCAMP5 FAM241B ALDH5A1 RET P4HA3 SCNN1B IFI16 SV2A TARBP1 KRT75 IRGM SYT2 IGFBP7 NALCN SNAI1 LRFN5 RTBDN TMEFF2 CYP26B1 KAZALD1 ADCY4 NDNF TENM1 AFAP1L2 SULT4A1 GALR1 ARHGAP44 STON2 FBXO41 COL3A1 KCNJ4 ADAM22 SFRP2 SMIM3 ESPN SLIT1 ENPEP PLPP3 OTOF KLHL1 TSPAN17 SYP CHGB EFR3B CTNND2 XKR8 XIRP1 SEL1L3 MX2 PPP1R14C HR C20orf203 PHF24 PSG5 COL1A1 PRRT1B AOX1 SLC22A31 HSPB8 MFSD12 C2CD4D YBX3 KRT9 RASSF9 UNC5C ZNF385D MAP7 ACAN TKT CSMD2 CADM3 CCN1 SLC9A7 GPR21 ARHGAP33 PTPRN2 KLHL33 JPH3 KCNK3 ATP9A SYT11 IL7R LGALS9 KCNS2 TLCD3B LYSMD2 P2RY14 ZFHX2 CKMT1B OGN CDH15 NRL RAPGEF5 TGFB2 NCR3LG1 ITPKA CFAP263 MYEOV RAMP3 ARFGEF3 KIF12 PLEKHH3 PRIM1 SLC8A3 PIEZO2 TYRP1 CDC34 CYP1A1 FRAS1 SFRP5 NXF3 PLCXD2 WDR97 USP44 CD14 OMD OAS3 PWWP3B MAGED4B LAP3 LOC114841035 ADD2 DNM3 FGF17 MCF2L CCDC69 CD36 BARX1 TNFRSF8 SLC4A8 PLEKHN1 NPR1 RPS6KA6 ATP7B C1orf116 GPR68 LRRN2 CDH12 SORCS3 MIOX CDH10 STXBP6 CYB5R3 CTSD HELZ2 CRACR2B EXOC3L4 ITGBL1 LEF1 TMPRSS11F EFHD2 CCDC88C REM2 SRPX NPAS4 POMC SPNS2 IFIT1 PCDHA2 C1QTNF2 SCARB1 LRFN1 GPLD1 STPG1 SMTNL1 GMPR DRAP1 GALNT17 FGF13 WWP1 ADAM8 PNMA2 ASPHD1 CNGB1 ME1 SPON1 NAP1L2 LHX6 ABCC3 GTF2H2C TXNDC16 PXYLP1 RGS17 RNF144B VWCE CARMIL2 TCEAL2 IRF8 NOL4 INHBE CACNA1E TMOD2 GRIN3A RIMS2 UCP2 TDRD7 LRRC15 FBXO32 AGTRAP NOTUM MARK1 LARGE2 ALDH1A2 PTCH1 ANO5 KCNH5 PML RGS6 FHL2 CLVS2 RAD54B ZNF534 SLC45A1 BCR SLC7A14 RSPO2 SNTG1 TMEM130 SVOP KCNG1 GRIA2 CORO1B RNF31 CHRNA3 NAP1L5 NMI NRROS C3orf70 IL32 KRT19 AFMID HCRTR2 SEMA3E IL17RD AMBN ST8SIA3 BEX1 PHACTR3 PROM1 C11orf87 FGF10 PPP1R16B B3GALT2 COL13A1 HLA-A SH3GLB2 MT2A OR51E2 TNFAIP3 SASH3 IL1A ZNF540 GJB2 OTOGL JAKMIP2 GLTPD2 CPN2 MAL P3H2 FSIP2 SYT7 TRPC6 NRP2 TTC13 MAP6 PLXDC2 TIPE3 SDR42E1 FHAD1 BST2 KCNAB1 CAMK1D PAQR4 UTS2R HIP1R PTPRD SLC24A3 FRK PDE9A TMEM256 ACSBG1 CRYL1 TDRKH CXXC4 NACAD USH1C SSTR2 KCNK6 TOGARAM2 ASGR2 SUSD2 SLA SOX11 HIF3A CTXN1 SIGLEC15 FSTL5 ACRBP SLC35F3 DACH1 PLK3 SPTSSB PCDHB7 COL21A1 PHACTR1 EPHA10 PLD4 CMPK2 EGR2 ISLR2 MCAM GUCY1A2 PPP1R1A ABCC5 NWD2 CDK5R2 TTN POLR2L SARDH GRIN2A FEZ1 PTGFRN IFI44 LNX1 C11orf96 TMEM74B PALM ARTN MAST1 TRPC7 SHISA5 CPE CTNNAL1 DCX TTC38 AEN EVX1 IRF4 MGP KRT15 CAMTA1 ARK2C SYT1 TLL1 SIDT1 PCDH17 PARP9 BEX2 GDF6 ZNF367 SLC29A4 DPP10 BACE2 RAB3IP MYD88 FAAH2 CNMD PCDH19 ROBO2 BRICD5 RELB CAMKV RIMS4 SPIN2A TRAM1L1 RGL3 HERC5 CYP4F3 RGS2 F8 GLRA2 ABCG1 BCAN CCR1 SPSB2 MYO18B TNFSF13B C9orf72 SUCLG1 ZNF774 MCHR1 PCSK4 SPATA20 SLC14A1 SLCO5A1 LAMP5 AMER3 FAM167A LEFTY1 ACVR2A NR4A2 S100A3 ESRRB GRM4 CCDC178 RARRES2 MTCL3 DES GAP43 ALPK3 ZNF385B GLT8D2 IFI44L FIBCD1 SLC16A14 IGF2BP1 CHADL TSPAN7 ZSCAN31 SPMIP1 SERPINB7 VWA5B2 MET NECTIN1 ADRB1 LRRC26 NKAIN4 FRMD1 CITED4 GSX2 PSME2 GRM8 ENO3 SCHIP1 MYOM3 DHRS4 DNAJC4 PCDHB15 RAB6B TAFA2 ELN SLC6A6 SV2B GRB7 MGAT4C KREMEN2 CRABP1 THEMIS2 FBXL6 SCN3B GNG4 MORN4 MSX2 PCBP4 CFAP45 VEPH1 EBF2 SAMD12 SEPTIN1 DISP2 SSTR1 PROM2 THRB LAMA1 EPPK1 DSC2 ITGA3 GABRA3 PNPLA5 DTNB LANCL3 KIAA1755 KBTBD8 ELAVL2 DLX6 SPRY4 XRCC1 DCT NRG3 TBR1 INPP5J CCND2 ZNF804A DIRAS2 TNNT2 MAP3K15 PPP1R17 FBXW10B PLEKHF1 SLC5A4 FLT4 RPS6KL1 CAPN5 NLGN3 CFH FOXS1 ZNFX1 SPOCD1 GABRB3 AGBL4 WDR17 UTF1 GALNT3 NOVA1 NTRK3 SLC6A1 POU4F1 ARAP2 NAP1L3 BDKRB2 FAM13C KCTD16 CGA OGDHL RAET1G RHBDF2 SMIM10L2A GPR50 DAB1 KCNB2 ABCA13 PDE3A FBXO6 MUC19 ANTXRL NKAIN2 MAP3K6 MRPL23 SLC3A2 TBC1D21 GRIN2B CDHR1 GRIN1 PTN FHL3 KCNA2 LHFPL4 HMGCS1 CARD14 GJD2 TBX21 IFITM3 NAPB SERPING1 MNX1 CDH3 APC2 LOC105370092 YWHAH EMC9 SH3GL2 PCDHB4 PODXL KCNH1 U2AF1 PLCL1 PNPT1 CNKSR1 MX1 PTPRT LPAR4 PDZD2 IFITM10 TKTL1 KBTBD13 ERC2 IL15RA CD82 PTPN3 ZC3H12A ATP10A SCN2A HLA-C LONRF2 RAB42 STK26 LMTK3 SLC18A1 ASS1 GRINA ENHO HSPA12B SYN1 KCNT1 ADAM15 TFAP2B SLC16A10 PDLIM7 GBP1 HMCN1 WNT7B FGFR4 LZTS3 SIX3 ECM2 RALYL APOL6 COL15A1 CCDC68 GCNT2 TRIM21 TP53TG5 OLFML1 PCSK2 TRHR RTP4 OLFM1 NPPA RUNDC3B KIF5C AKR1E2 LY6K OR51F2 PRRG3 SCIN VSIG8 TMSB4Y PARP12 CACNA1D SEMA3B TRABD2B C1QTNF4 SULT1C4 RAB32 GPR26 PCDH20 GRM5 SPRED2 GPR75 GDPD4 C1QA SCRT1 LIMS2 RIGI BPIFB4 EXOC3L2 CADM2 SMPD3 WNT11 MALL DUSP6 SERPINF1 ATP1A3 CXCL16 SAMD9L ST6GALNAC5 SCARA5 CCER2 ZNF727 PNMA8A PLOD1 HTR2A HAPLN1 LIPJ GUSB KCNQ5 FIBIN ZIC2 BTNL9 S100A13 GALNT13 NEGR1 BEND7 MAPK8IP2 ERCC2 KLHL34 APOL4 SLC6A15 IGF1 NPTX2 USP2 SGSM1 CRTAC1 IRAG1 MYLK3 GRID1 TMEM196 LMNTD1 NPY4R PTCHD4 CDH5 ACTN3 SLC30A10 ASRGL1 EZR TSHZ2 NDST3 KIAA1671 GRIP2 C12orf76 PKD2L1 RNF212 KCNC2 CTSF CHRNB2 EPHA2 MMP24 CNGA3 PCDHB8 PRR18 IGSF8 FITM1 ANKRD18B DLL3 RASL11A GABRR2 NCALD PIF1 IFI30 CRTC1 TLR3 TMEM145 TRH MARCHF4 ANKS1B ISM1 MEDAG SAMD10 TWF2 VASH2 BEX4 ZSCAN4 ARHGAP9 HEY2 ZNF608 CELF4 DDIT4 FLNC LYN TMEM121B SLCO2B1 ACP5 DACH2 CCN3 ANK3 LGALS3 UBA7 NRXN1 PODXL2 TRANK1 SHISA2 VASH1 FABP5 MMP13 KCND3 CD48 GPT2 WNT10B MPND UCHL1 ADAM11 KLRB1 NALF2 IL22RA1 SLCO4C1 HERC6 SLC40A1 CNKSR2 EYA2 FAM131A ARG2 MAP1B ZMAT1 SP100 EPCAM ACE SHD TACR1 EPHA6 PLCB3 SNX10 ARRB1 OLFM3 CHODL DPF1 DBP LCN1 GAS7 BRME1 KCP CPLX2 PPFIA2 PLD2 HGF MYO1D CACNG4 ATOH8 SYT4 IGSF9B P2RX3 TRIM62 MYBPC2 MSC BIK TSPAN13 PIM1 DACT1 ERN2 ITGA2B CAMK2N2 KLHL13 FKBP5 CILP GRIK5 CXCL5 ENPP4 LUZP2 TMEM151B HPGD ASTN1 PCDHA9 TRIM29 ZNF483 NEUROD1 IRF9 MYMX IL27RA FGFRL1 GNAT1 SPATA18 FGF9 FAXDC2 NGB TNNI1 TNFRSF18 CLU PNPLA2 LMAN1L MPEG1 FRMD5 SRL ASPDH KLHDC9 RASL10A GREB1 RAB3B RNF149 TRABD2A RUNDC3A SPTB LOC105374355 PAXX INSYN2A G0S2 PTCHD1 RGS8 AJAP1 TENM2 FLRT3 TAS1R1 IGLON5 KCNH7 LLGL2 SHFL SP140 TUBB4A CERS4 PCDHA3 CRMP1 PCDHB11 MAP2 ILDR2 MACROD2 SPOCK3 SPHK1 PRDM11 TRIM71 PPP2R2C LASP1NB RNF157 ABHD14B FEZF1 DPYSL5 CNTN4 SHANK2 MAOA FNDC10 LIF ATP6V0A4 PCDH15 ABCG4 OAS2 SRSF12 TBX4 TSGA10IP FERMT1 GCK FRY NPBWR1 DLK1 ASNS PRKN ADPRHL1 PHF21B RETREG1 LOC105373989 NSF GPR132 ZNF157 ABLIM2 CDH4 PLEKHO1 INPP5D CCDC125 HMGCL ATRNL1 ANKRD44 PCDHB6 RNF152 IRF1 SPRED3 CREG1 PKIA OR1F1 GABRA1 IL11 SOX8 USH1G SEMA6B SLC22A15 TRADD KCNE5 VSTM2A RHEBL1 STXBP2 FBLIM1 MYEF2 ACTL6B SP110 CD7 ELOVL7 CHRM3 TRIM72 ADGRL3 BHLHE23 SERPINI1 SLC6A9 ADM2 UNC13A OTOP2 ANXA10 HFE FAM110C C1QTNF7 PTX4 NALF1 UGT8 LRRC14B MKNK2 ST8SIA2 POU3F2 PDE10A SLC2A12 MACROH2A2 PIANP GALNT6 PTPN22 CACNG7 KLHL40 PACRG ITGB6 SESN2 PHOSPHO1 GPR85 SCGN GINS2 IGSF3 CHD5 SYTL3 PTRH1 ACSF2 PPDPF PEX5L STC2 PTGIR CACNA1G INPPL1 SLC2A5 EMILIN3 AGTR1 KIF21A CPEB3 TCP11L2 ZBTB8B ATG9A QPCT CDC45 NT5M MCF2L2 TCF7 PIEZO1 IFI35 KIF1C TEAD2 WFIKKN2 BOC LRP4 NFKBIB CSPG5 WNT9A CIROZ TRIM22 HRK DTX4 HSPA12A DBH TFEB SAMD13 SLC10A4 OTX1 RASGRP3 NELL2 EDA SCN3A ITGA11 BICDL1 CELSR3 NTS NELL1 AMBP COL6A5 KLF13 PGM5 LGR6 B4GALNT1 MYOM1 TMCC1 RUBCNL PTPRE EFCC1 PBK HOOK1 ODC1 ATG9B GPR137C TRIM14 F10 F5 RARB AGAP1 GSDMA STAT1 ARMC12 BACH2 ECT2L TBX19 KCNK12 KHDRBS2 ST6GAL2 ANK1 RPRM CDH8 CTNNA2 CYRIA MXRA8 TEKTIP1 CCDC85B KLHDC8A CNTNAP2 GOLT1A GPR27 NYAP2 MYO5C C4orf54 HSPB1 AGXT BAMBI CSPG4 NECAB2 NRCAM DNAJB13 KLF7 VIPR2 MYCL MSRA SLC1A2 DHH BTLA CA10 SAMD9 ABCD2 FMN1 NRG4 PABPC4L RAB3A BEST3 PCDHA8 MFAP5 PAK3 TRPT1 NRTN DHX58 C1QTNF8 ALDH1A3 RGS7 MT3 P2RX1 KCNQ1 PLSCR5 FUT1 CST4 ZNF365 OSBPL6 LRTM2 CPA5 C17orf58 B3GAT1 CLSTN3 PCDHB5 TEX47 KCNA3 CNTN6 JPH2 SSC5D CHRNB4 FCRL6 ATP1B2 NGEF NCAPH SGIP1 DLEU7 E2F8 GASK1B KDR MAP3K5 VWA5B1 DAZL CPA6 MMP2 PDLIM2 KRT31 LGR5 PHGDH CKM DNAJC22 MLPH ZNF648 XAF1 CEP128 B3GNT7 RIN1 FSTL4 SLC15A3 ZMAT4 GPRIN3 STK32B ZAR1 TDRP RNF213 SP6 FAH NSG1 KCNJ3 RBFOX3 MNS1 XKR7 C19orf84 PDE4C LRFN2 KANK3 OPRM1 AP3B2 PALMD ADAR CLEC3B CD68 SHISAL1 LRRC7 TMEM236 RPP25L PASD1 C2orf15 LHX9 PRODH RRAD ONECUT2 MEIS1 MYO7B LSAMP KCNIP2 CDH18 CRISPLD1 C2orf66 TTBK1 SPINT2 SLAMF1 DHRS2 DPP6 FUT9 FAM163B WNT2 SPINK1 DRD5 CIT KCNQ2 ITGA7 KCNC1 BRMS1 DTX3L GALK1 TPO SDK1 BLM F2RL1 TNR PDZD4 DDC HMOX1 PARD6B IGSF21 ETV4 DLGAP3 ZIC4 LRRC4B CRACD GBE1 SCX C2CD4A RIPPLY3 SLC8A1 CADPS TNIP1 KLHL3 LYPD5 GABRG3 SLC4A3 PAMR1 COCH GABRR1 DPP4 GPR37 CLEC18A LSM11 CASP9 ZFP14 CDH6 CALCRL ASPNAT LRRN4 HCN1 DCHS2 UNC5A FBXO39 ANKRD34B FIGN CACNA2D2 PSCA ABLIM1 COL4A1 SKIDA1 KIAA0319 LRRC36 MRGPRE MGAT4A ASPA NPFFR1 JPH4 MARK4 RTN4RL2 RALGPS1 MPP1 CXCL6 NPM2 PDZD7 FBN3 IFITM1 CYP7B1 SYT5 CMKLR1 PEG3 PUF60 FANCE NDRG4 ADPRH NET1 NANOS1 BSND SH3BGRL2 SLC4A2 KRTAP10-4 CATSPERG MLKL DIPK1B TMEM100 ID3 ANKRD63 HRH3 TNFRSF12A HPCAL4 PCDHA5 KRT7 CDS1 PIK3R5 NINJ1 PLA2G4A ICA1 CNTN5 SYT13 SLC38A3 LOXL4 STXBP5L IL4R LOC107986675 PLEKHA4 KIAA1328 CIB2 RPH3A KCNN2 CACNA1I TSPAN4 TYMP LRRC39 STAP2 RADIL IMPG1 CDK18 STMN4 ANKRD46 UNC13C SHC4 PLCH1 VIP PGA4 TTC24 IL33 PTPRO LHFPL3 ANK2 CDH17 APRT CCM2L CNTN1 ADGRA1 PDLIM4 TRPM6 LGALS1 NUPR1 TSPAN14 KSR2 CBFA2T3 TRDN NRXN2 HMGCLL1 VSTM2B GINS4 TTC9B CD200 RGMA SLC8A2 ASXL3 KIAA2013 CABP7 LEFTY2 CRIP1 AP1S3 MAP7D2 SH2D2A TNFSF13 NCAM1 MPPED1 MMP3 ADARB2 FGF12 ETHE1 ZNF208 GYPC LRRTM1 KIAA1549L FOXE1 ADM CARD10 GPR157 KLC3 B3GALT1 ATP1B1 MC4R NSG2 ISG15 PCDH8 ADGRE2 SNN PECAM1 LINGO2 OGFR DCLK1 DUSP26 SH2D3C NOL4L REEP1 TAP2 SNAP25 DNAI1 VENTX FOXM1 SELPLG RSPO1 GABBR2 RPL26L1 APOBEC3F CP VNN1 NFKBIE WSCD2 ECEL1 CDH24 PRKAA2 ZNF853 CPLX1 LOC112268458 TH DAAM2 GVQW3 CYP46A1 ELMO1 EML5 KCNJ6 C3 SPARCL1 PLAU NDST4 TMPRSS6 COX6B2 LRRC4C DYNLT1 SFMBT1 ZNF835 LGI3 BSN SHISA9 S100A6 SLC44A5 MPO CACNG8 SPAG17 FTCD CCL8 ETV7 PCDHB10 SLC12A5 VCAN FAM3B TBC1D30 AQP11 LRRC43 DEPP1 MRPL58 TCERG1L SBK1 NAAA CMYA5 KIF4A BIRC5 ZYX SLC4A11 CALHM1 SOX6 ANO9 STAC2 SPSB4 SMOC1 CXCL1 STOX2 FATE1 PLAAT4 TGM3 SORBS2 CLIC2 SERTAD1 DSG2 COXFA4L2 GRIP1 RRM2 SLC9A1 BCHE IFNL1 LRATD2 CCR4 RYR1 KLF16 CASP12 B3GNT5 CFAP107 HLA-B SHE LRRTM3 LRP5 VWDE RBM11 COL23A1 CSMD3 PCK2 SCNN1D LENG8 KIRREL2 GABRD KLF15 ARNT2 CCDC184 ZNF662 CNTNAP5 GABRG2 CNTFR RGS9BP CELSR2 DDX60 PCDHA1 C8orf88 STX1B SAMHD1 IKZF3 TMEM170B S100A11 TMEM278 PHOX2B PPP1R9A HCK IGFL4 PCDH7 TNFRSF21 CHSY3 LIX1 HRNR DISP3 HSPA6 FAM153A MSH4 TRPM5 DOC2A NCAN SACK1G NR2F1 IL1B AQP3 ZNG1F PKIB IGSF10 CALY HCST LOC102724023 PKHD1L1 TFEC NCAM2 ERBB4 NMNAT2 PCSK9 TLX3 STAT2 CXADR ENAM HCN4 ADCY1 PTGDS PLEKHH2 NIPSNAP3B FXYD1 TP63 MYO7A TMEM54 SLC12A8 EPAS1 EIF2AK2 RHBG TCHH APOBEC3G GPR83 DLGAP1 HSPB3 PPP2R2B IGFN1 CEP152 FREM1 ENOX1 RGS11 TOX3 GRM2 NEUROD6 PLCG2 ENTPD8 GREM1 DDX25 TMEM52 SETBP1 SAMD11 ASCL2 PHYHIP PTPRZ1 ACTA1 SLC22A4 TMEM171 TBX10 NR0B2 MAMLD1 WARS1 GRIA1 RNF128 MRPL9 FOSB KIF5A SCUBE1 DRICH1 RADX EFCAB8 HS3ST5 SLC32A1 PARP15 TONSL MAOB ANGPTL3 SVIP SLC7A3 HLA-DQB1 ADGRB3 CPXM2 IFIH1 IQSEC3 APLP1 PARM1 SYN3 NLRP11 PRR36 ATP8A2 CYBA FXYD5 TK1 RSAD2 SMIM45 ZSWIM5 CUX2 CHRNA1 GALM AFF3 RAB33B SBSN LRATD1 DDX53 MEOX2 CGREF1 CPA4 FOXJ1 PCNX2 CACNG5 RASGEF1A CYTL1 DKK1 PARP14 SMAD6 HIC1 MEST ARHGEF4 CXCR4 EPHA5 LRCOL1 SNCA CRYBB3 DDX60L TLR1 PPM1L UNC80 CDKL2 SECTM1 OPCML NRSN1 GASK1A SULT1A1 GDF15 EYA1 GCLM SRGN SRRM4 PDE1A SLC7A5 DMRT2 HDAC9 CAMK4 PGA5 H2BC17 COL9A3 PDIA2 EPHA7 SLC24A2 VAT1L CRB1 CD83 FAM78B EVX2 ZSCAN1 IRX3 KCNC3 RAB9B PLEKHG1 SLITRK6 CRIP2 ARHGAP15 ZFR2 LRRC55 MYPN RIC3 FZD7 ZNF598 KLK1 EPSTI1 CDC20 MSI1 LAMB3 PRLR RAB3C TPH1 ESRRG KIF26B NOG PSD SLC35F2 CLCN4 SEPTIN5 PCLO SLC67A2 TNNT1 FNDC9 IRS2 CHRNA5 GPC3 IGFBPL1 FGF11 PYCARD IL16 AGT CCDC171 CX3CL1 REN SPOCK1 CARMIL3 PLA2G2F AFAP1L1 ID1 SPTBN2 KCNB1 CNTNAP3 PLIN4 PHYHD1 HOXB13 NPW COL14A1 HSPB2 SNAPC1 TST KCNH2 NCCRP1 NOVA2 SLCO1C1 PNCK SLC9A6 TIAM1 NUP210 RAB39B SMTNL2 KCNK10 NFIA GALNT16 MMP15 F2RL2 RNF144A TMEM108 CHST2 KCNT2 PCDHAC1 BGN H2BC9 NEURL1 OAS1 ANKRD45 SH3BGRL3 TIMP1 STRIT1 EPB41L4A TMEM271 RGS9 PCP4 SEZ6L2 RAI14 HTR1B SMCO4 IFIT3 LMO3 TNNC2 PITPNM2 KRT5 SLC25A27 SOSTDC1 IGFL2 AIRE BMP5 WDR86 HAP1 CSMD1 CCDC34 BRINP3 GNAL COTL1 CHST6 TXK ETV5 CACNA1B ZNF728 COL26A1 SCN7A NTRK2 ULBP1 VANGL2 SRMS ANKRD24 FAAH APOL3 GABRB2 COLGALT2 TG SYNGR3 FBLL1 HDAC5 BTBD8 DHRS3 NMBR MMP10 KCNH8 ARPP21 SYNPO2L FOXA1 MYLK2 PDZK1 IFIT2 SFMBT2 GDAP1 LSMEM2 ZNF33B PCDH10 DEF6 CETP SLC16A6 L1CAM MUC1 TIPE1 ATCAY F11R FAM124A SERPINE1 COL6A6 XK UBE2L6 MMP27 FBXL22 ARHGEF5 C10orf105 NR1I3 HAPLN2 SYNGAP1 ZNF391 ADGRL1 LAMA3 SCRT2 RIMKLA UBTD1 RTN4R ADRA2B IL4I1 CPLX3 NEBL TMEM154 KRT16 NECAB1 EDIL3 NKAIN1 SSTR5 CHRNA4 SHISA6 RBFOX1 FJX1 MEI4 GPR19 MYCN SGPP2 XKRX FAT3 ETV1 CFAP65 ADRA2A QSOX1 ADH1C NEFL STEAP3 MAPK10 SGCZ OLFM2 ALDH1L1 OR51F1 EGFL6 C4orf50 PRKCZ DLG2 NLGN4X MYL3 COL25A1 ADCY8 PSME1 CLEC11A PAQR6 EPHA3 PRICKLE3 FOSL1 TPM2 PITPNC1 PLEKHH1 PLCD4 CCKBR ZNF804B NT5E PAX9 PBXIP1 ATP2B2 FAM131B C8orf58 CDK5R1 MYO3B SSUH2 PDGFA NRG1 LFNG CES4A CD151 HGFAC IL17A GATA2 WFS1 C3AR1 TRIB3 NUP93 ADAMTSL5 PLSCR1 SULT1C2 LRRC10B PARPBP DAND5 CXCL13 WNT7A CDC42BPG PTH1R BEND5 TXLNB LRRC8B LRRN1 DGKB CCDC3 NTSR1 AMER2 FGFBP3 C12orf56 PIK3C2B PIRT IGFBP6 CBLN2 EML6 CPNE5 PAQR5 MSX1 HES2 SHROOM2 TMC6 CMTM4 IFI6 KCNF1 TMEM132E BIRC3 FLVCR2 ZNF878 MAGEL2 ADAMTS8 MLXIPL GPRC5C LHX4 MYADML2 ELAVL4 SLC5A7 CD300C CCL2 PREX2 TBX2 VSTM2L CRYM KCNK9 SHANK3 NR1D1 FBLN1 CASKIN1 ALX3 ZIC1 DUS4L-BCAP29 HAS2 PEG10 NPY4R2 OASL BCL2 CCK TYRO3 PHYHIPL TCAF2 EBI3 RASGRF1 ARMC3 ZBTB16 SOX7 BEAN1 AMN UAP1L1 VLDLR RNF130 LBH KIAA1958 ANOS1 CELF5 ADAMTS17 CBLN1 ABAT ACHE CCDC186 HS3ST4 KLHL25 IGSF22 SPOCK2 FABP7 LTBP2 RAPGEF4 FAT4 LRRC66 STRBP VGF IL31RA CLSTN2 GPAT3 CFAP74 DLX3 TRIM25 UNC5D ACKR4 SYT16 SEPTIN4 ASAH2 GATM CORO2A AGMO GLCE GBP5 ADAMTS10 DAPK2 MYO1A CHI3L2 ATP8B3 CTSH MAP3K9 NFKB2 CCDC92B CDO1 FRZB ELAVL3 TIMP4 TTC9 MTMR7 KCND2 GABRA2 CYFIP2 SLC4A10 CCDC150 KIF3A CTNNA3
Column: mmc3.xlsx-AMp_day14_day3-The_list_of_differentially_expressed_genes_DEGs_identified_in_AMp_group_between_day_14_and_day_3
Caption: 14, with 2,773 genes up-regulated and 1,648 genes down-regulated at day 14 (Figures 4A–4C; **Table S2**)  Table S2: The list of differentially expressed genes, related to Figure 4

Paper: PMC10679656 (part 3 of 3)
